Source: Rummagene, which extracts columns of genes from supplementary tables. Genes are given as human symbols even where the study used another organism, and not in the table's order.

Genes (31): KCNH2, KCNE1, MYBPC3, TNNT2, MYH7, SCN5A, GATA4, PKP2, LMNA, MYH6, CACNB2, LRRC10, SCN1B, KCNJ5, KCNQ1, KCNE2, NUP155, JUP, SGCD, ABCC9, GJA1, AKAP9, EYA4, CACNA1C, VCL, SCN10A, ACTN2, SCN3B, DSP, LDB3, DMPK
Column: JAH3-7-e007837.nxml--Gene
Caption: to the American College of Medical Genetics, while compound variants are detected in nearly 1/**3**  Yields of Gene Variants in SUNDS Versus EAS in ExAC or gnomADAlleles/Total EAS Exomes (%)Na+ channelsSCN5ASCN1BSCN3BSCN10AK+ channelsKCNQ1KCNH2KCNE1KCNE2KCNJ5Ca2+ channelsCACNA1CCACNB2ConnexomePKP2DSPGJA1VCLOther genesLRRC10ABCC9ACTN2AKAP9ANKRDDMPKEYA4GATA4JUPLDB3LMNAMYBPC3MYH6MYH7NUP155SGCDTNNT2Total

Paper: PMC5866328
